Paper: PMC9496584
Gene lists read by software from the paper's tables and supplementary files (Rummagene). Names were converted to human gene symbols, whatever the organism studied; row order is not kept.

Column: biomedicines-10-02272.nxml--NCBI
Caption: the protein structural identification and their physiopathological roles are reported in Table 1 and **Table 2**  List of proteins downregulated in placenta samples of women affected by GDM and their possible roleHSP70COLA1A1ATά2APAPOA-1CLUFGAFGBFGGIghg1VNRAP1AWRSCYB5R3HSD11B2CASP1DDAH1
Genes (12): VTN DDAH1 HSPA1A HSD11B2 CASP1 FGG SERPINA1 CLU FGB CYB5R3 FGA RAP1A
